Paper: PMC12291509
Source: Rummagene, which extracts columns of genes from supplementary tables. Genes are given as human symbols even where the study used another organism, and not in the table's order.

Column: 12967_2025_6872_MOESM2_ESM.xlsx-TableS3-Table_S3_Genes_specifically_highly_expressed_in_stage_2_of_NSCLC
Genes (654): A4GALT, AATF, ABCB9, ABCF3, ACLY, ADA, ADAMTS4, ADAMTS7, ADM2, AFG2A, AGO2, AKAP8L, ALDH18A1, ALMS1, ALOXE3, ALPK2, ALYREF, AMER1, ANKIB1, ANKRD13B, ANKRD13D, ANLN, AP1B1, APBA2, APBA3, APLF, APOBEC3B, ARHGAP10, ARHGAP11A, ARHGDIA, ARHGEF5, ARID3B, ARL10, ARL13A, ARL9, ASCC2, ASPHD2, ASTL, ATAD3A, ATAD5, ATP11B, ATP11C, ATXN2L, AUNIP, AURKA, AURKB, B3GNT4, B4GALNT3, B4GALT7, BCL2L11, BCL2L12, BCR, BLM, BLMH, BLOC1S3, BMP2K, BMS1, BOP1, BRAF, BRCA1, BRCA2, BRD4, BRIP1, BRSK1, BTBD2, BUB1, C19orf73, C1QTNF1, C1QTNF6, C4orf46, CABIN1, CABLES2, CACTIN, CAPN11, CARM1, CASK, CBS, CC2D1A, CCDC124, CCDC137, CCDC150, CCDC18, CCDC22, CCDC3, CCDC38, CCDC86, CCL11, CCNA2, CCNQ, CD276, CD70, CDC25C, CDC45, CDC6, CDCA3, CDCA5, CDR2L, CDT1, CDX1, CELSR3, CEND1, CENPA, CENPE, CENPF, CENPH, CENPI, CENPK, CEP55, CERCAM, CFAP251, CGB1, CGB2, CGB5, CGB7, CHAF1A, CHEK2, CHERP, CHST1, CHST2, CHSY1, CIC, CKAP2L, CKAP4, CKAP5, CLCN2, CLEC4G, CLIP2, CLSPN, COCH, COL11A1, COL16A1, COL17A1, COL5A3, COL6A1, COL7A1, COLGALT1, COQ2, CORO1C, CRKL, CRTC3, CRYBB2, CSNK1G2, CSTF2, CT45A2, CTU1, CYP26A1, DAZAP1, DBN1, DDIAS, DDN, DDX39A, DDX41, DDX49, DDX54, DEPDC5, DGCR2, DGKZ, DIAPH3, DLGAP3, DLX6, DMP1, DNAJB11, DNMT1, DNMT3B, DOHH, DPP9, DSC2, DUS1L, DUS3L, DUSP14, DUSP7, DUSP9, DVL3, ECE1, EFTUD2, EIF2AK2, EIF4G1, EIF5A2, ELF4, ELL, ELOVL4, EME1, EN1, EPB41L2, EPS15L1, ERAL1, ERCC6L, ERF, ESPL1, ESS2, EXO1, EXT1, F12, F8A1, FAM131A, FAM171A2, FARSA, FBF1, FBH1, FBN2, FBXO41, FCHO1, FHIP1A, FJX1, FMO1, FOLH1, FOXE1, FOXK2, FOXL2, FOXL2NB, FOXM1, FOXRED2, FRMD6, FST, FZR1, GALNS, GALR2, GAR1, GAS2L1, GATA4, GATAD2A, GDF6, GIT1, GJB2, GJB7, GLIS1, GNB1L, GOLIM4, GPC6, GPR50, GPRIN1, GRIN2D, GRM2, GRSF1, GTF2F1, GTF2IRD1, GYS1, H2AC7, H2BC14, H2BW1, H3C4, H3C7, HAPLN3, HAUS7, HAUS8, HDGFL2, HERC2, HGS, HIC2, HIRA, HJURP, HMG20B, HMGA1, HNRNPAB, HNRNPM, HOMER3, HOXA13, HOXC10, HOXC11, HOXC6, HPS4, HROB, HS3ST3A1, HSPE1, ICOSLG, IFI16, IGF2BP3, IGSF9, IKBKE, IL17REL, IL23A, IL36RN, IL38, INCENP, IQGAP3, IRAK2, ISL2, ITGB4, ITPKA, JAG2, JOSD1, JPH3, JSRP1, JUP, KCNG1, KCNQ5, KCTD17, KHSRP, KIAA1217, KIAA1549L, KIF11, KIF14, KIF15, KIF18B, KIF20A, KIF20B, KIF4A, KIF4B, KLC2, KLC3, KLF16, KLHDC7B, KLHL22, KLHL5, KLK9, KPNA2, KPNB1, KREMEN1, KRI1, KRT71, KRT77, KRT82, KRT84, KRT85, KRT9, KRTAP4-1, KRTAP5-6, LAMB1, LAS1L, LIN7B, LMNB2, LONP1, LOXL1, LPAR2, LRFN3, LRFN4, LRRC75B, LRRC8A, LSM11, LSM7, LYAR, LZTR1, MAD2L1, MAFA, MAGEF1, MAP2K2, MAP3K10, MAPK1, MBD3, MCM10, MED15, MED26, MEF2B, MELTF, METRNL, MFSD12, MFSD2B, MIB2, MICAL3, MIOX, MKI67, MLLT1, MMP11, MMP14, MMP3, MND1, MOGS, MORC2, MPND, MPP4, MRGPRD, MRPL4, MRPL47, MRTFA, MSC, MSX1, MTCL2, MYEOV, MYH13, MYH9, MYO9B, NAA15, NAA38, NACC1, NAGPA, NCAPG, NCAPG2, NCAPH, NCK2, NCLN, NCOA6, NEB, NEDD1, NEUROD2, NF1, NFE2L1, NKD2, NKIRAS2, NKPD1, NKX2-3, NLGN2, NOD2, NOP58, NPC1, NPSR1, NR1D1, NUDT1, NUDT10, NUDT11, NUP188, OGFRL1, OLFM2, OPTN, OR2A7, OR2H2, OR51E1, P3H3, P3H4, PACS1, PAK1, PANK3, PCLAF, PDLIM5, PDPN, PES1, PFKP, PHF21B, PHKA1, PI4KA, PIAS4, PIK3R2, PIP5K1C, PKMYT1, PLAC1, PLAGL2, PLCB3, PLK4, PLOD1, PLOD3, PLPP4, PLXNA1, PML, POLD1, POLG, POLQ, POLR1A, PORCN, POU6F2, PPAN, PPFIA3, PPIL2, PPM1N, PPP1R9B, PRICKLE3, PRKDC, PRPF31, PRR11, PRR14L, PRR5, PRRX2, PSMC3IP, PSMD2, PSME3, PSME4, PSPN, PTGES2, PTTG1, PWP2, PXDNL, QTRT1, RAB24, RAD23A, RAD51D, RAD54L, RANBP1, RANBP3, RANGAP1, RAVER1, RBM28, RCC2, RDM1, RECQL4, RELB, RELL2, RELT, RESF1, REX1BD, REXO1, RFX8, RHBDF2, RILPL1, RIPK4, RIPOR3, RNF126, RNF215, RPA4, RPTOR, RRM2, RRP1, RRP12, RRP1B, RRS1, RTL8A, RTL8B, RTL8C, RTN4R, RTP3, RUMY1, SAC3D1, SAFB, SAPCD2, SART1, SBF1, SBSN, SCAF1, SCLT1, SDR9C7, SELENOO, SEMA6C, SENP2, SERPINF1, SF3A2, SFXN1, SGTA, SH3GL1, SHCBP1, SIPA1L3, SIRT6, SLC10A3, SLC13A4, SLC1A6, SLC24A2, SLC25A1, SLC25A22, SLC25A39, SLC35E4, SLC39A11, SLC39A14, SLC4A9, SLC52A2, SLC5A6, SLC6A8, SLC9A6, SLX9, SMARCA4, SMARCB1, SMCO2, SNCB, SNRPD3, SNX9, SOCS1, SPAG5, SPATA31F1, SPATS2L, SPC24, SPDL1, SPECC1L, SPHK1, SPSB1, SSX5, STAP2, STARD3, STC1, STC2, STRN, STX4, SUGP2, SVIL, SYNJ2, TACC3, TAF15, TAF4B, TAF7L, TBC1D25, TBX1, TCF20, TCF3, TCOF1, TEDC1, TEDC2, TENM4, TESK1, TET3, TEX11, TEX15, TFRC, THAP7, THOC3, THOP1, TIAM2, TICRR, TIMELESS, TIMM29, TIMM44, TIMM8A, TK1, TLE3, TLX1, TLX3, TMEM132A, TMEM158, TMEM161A, TMEM184B, TMEM41A, TNNT1, TNPO2, TNPO3, TOMM40, TONSL, TOP1MT, TOP2A, TOP3B, TP53I13, TPST2, TPX2, TRABD, TRAM2, TRMT1, TRMT2A, TRPM2, TSBP1, TSHZ2, TSPAN18, TTYH2, TUBG1, TUG1, TYK2, TYMP, UBE2L3, UBTF, UBXN7, UCN2, UFD1, UHRF1, ULBP1, UNC119, UNC93A, USP32, VDAC1, WDR62, WIPI1, WIZ, WNK1, WT1, XIRP1, XPO6, XPOT, XRCC2, XYLT2, YDJC, YEATS2, YY2, ZBTB2, ZC3H3, ZDHHC8, ZIC2, ZNF280A, ZNF280B, ZNF343, ZNF358, ZNF385A, ZNF598, ZNF74, ZNRF3

Column: 12967_2025_6872_MOESM2_ESM.xlsx-TableS8-Unnamed_3
Genes (214): A2M, ABCA4, ABCC2, ACOX2, ADAMDEC1, AGAP2, AIM2, ALOX5, APIP, APOBEC3G, APOE, APOL1, APP, ARSB, ATG16L2, ATG9B, ATN1, BAHCC1, BAX, BIRC5, BMAL1, BOK, C1QA, C4B, CALM2, CAPNS1, CARS2, CASP3, CASP4, CCDC7, CCL25, CCL8, CCR4, CCRL2, CD14, CD276, CD40, CD44, CD80, CD86, CDKN1A, CEBPB, CENPT, CHAC1, CHI3L1, CHRNA1, CLEC2B, CNTFR, CP, CRABP2, CSNK1E, CSTB, CYLD, CYP39A1, DAPK2, DDX60, DEFB1, DOCK10, DOK1, DPYSL4, DRAM1, DUSP6, EGFR, EMP3, EZH2, FAS, FASLG, FBP1, FBXO17, FCGR3A, FECH, FGD1, FMR1, FOXM1, FOXO3, GBF1, GBP2, GBP4, GCH1, GLE1, GNLY, GPAA1, GSDMA, GSDMC, GSDMD, GSDME, GSPT1, GSTP1, HAPLN3, HEYL, HLA-B, HPDL, HS2ST1, HSPA13, ICAM1, ICOSLG, IFIH1, IFITM1, IFNG, IFNGR2, IGFBP1, IL15, IL18, IL18RAP, IL21R, IL27, IL2RB, IQCE, IRF2, IRS2, IRX3, ISCU, ISG20, KIF20A, KIF5A, KIR2DL4, KIR3DL1, KLF9, KLRD1, KLRK1, KRT73, LAG3, LEF1, MBD2, MBD4, MET, MGST1, MMP2, MTO1, MX1, NARS2, NDUFA13, NEIL1, NLRC4, NLRP4, NLRP6, NOD2, NOTCH3, NQO1, NUP85, NYNRIN, OAS2, PAEP, PARP1, PARP14, PATL2, PDGFRA, PFKFB3, PHF11, PIP4P1, PLCB4, PML, POLR2K, POLR2L, PPARGC1A, PROKR1, PSME1, PTGS2, PTK6, PWP2, RAB24, RAC1, RB1, RBM15B, RBM43, REC8, RFX6, RPF1, RPP25, RSAD2, RTP4, S100A1, S100A12, S100A4, SCYL1, SDC3, SEMA6A, SENP6, SERPINE2, SHH, SLA2, SLC25A3, SLC26A2, SLC2A1, SLC32A1, SOD2, SPP1, SPRR2F, STK25, SUSD2, TFAP2A, TGFB1, TGM3, TIMP1, TK1, TLE1, TLR1, TNFSF14, TNFSF4, TP63, TRIM14, TRIM29, TUFM, TYR, UBB, UBE2L6, UBQLN4, UHRF2, UNG, UQCRFS1, WTAP, YTHDF1, ZNF703, ZNF780A

Column: 12967_2025_6872_MOESM2_ESM.xlsx-TableS10-Unnamed_3
Genes (114): ABCA4, ABCC2, ADAMDEC1, ALOX5, APOBEC3G, APOE, APOL1, ARSB, ATG16L2, ATG9B, BAX, BIRC5, BMAL1, BOK, CAPNS1, CCDC7, CCL25, CCL8, CD14, CD40, CD44, CD80, CD86, CDKN1A, CEBPB, CHAC1, CNTFR, CSTB, CYLD, CYP39A1, DAPK2, DEFB1, DOCK10, DRAM1, EGFR, EMP3, EZH2, FASLG, FECH, FOXM1, GBF1, GBP2, GBP4, GCH1, GNLY, HAPLN3, HEYL, HPDL, HS2ST1, HSPA13, ICAM1, ICOSLG, IFIH1, IFITM1, IFNG, IFNGR2, IL15, IRF2, IRS2, ISCU, ISG20, KIF20A, KIR2DL4, KIR3DL1, LAG3, LEF1, MTO1, MX1, NARS2, NDUFA13, NLRP4, NLRP6, NOTCH3, NQO1, OAS2, PAEP, PARP1, PARP14, PDGFRA, PFKFB3, PHF11, PML, PSME1, PTGS2, PTK6, PWP2, RAB24, RAC1, RB1, REC8, RSAD2, RTP4, S100A1, SEMA6A, SENP6, SERPINE2, SHH, SLA2, SLC25A3, SLC2A1, SOD2, SPP1, TFAP2A, THBS4, TIMP1, TLR1, TNFSF14, TNFSF4, TP63, TRIM14, TRIM29, TYR, UBE2L6, ZNF703
